Paper: PMC11137969
Gene lists read by software from the paper's tables and supplementary files (Rummagene). Names were converted to human gene symbols, whatever the organism studied; row order is not kept.

Column: 40659_2024_516_MOESM3_ESM.docx-0-Genes
Genes (12): BAX, BCL2, CYP11A1, GATA6, HSD11B2, HSD3B1, ITGB6, SFMBT2, SLC38A4, TEAD4, VEGFA, YBX2
